Gene lists read by software from the paper's tables and supplementary files (Rummagene). Names were converted to human gene symbols, whatever the organism studied; row order is not kept.

Genes (15): SPTLC3, SCD, PHGDH, CPS1, SYNE2, SLC16A9, SLC22A4, PLEKHH1, FADS1, ACADM, ELOVL2, ETFDH, ACSL1, ACADL, ACADS
Column: v1.xml-Table_1-Locus

Paper: PMC3773904
